Paper: PMC11978157
Source: Rummagene, which extracts columns of genes from supplementary tables. Genes are given as human symbols even where the study used another organism, and not in the table's order.

Column: 13023_2025_Article_3685.nxml-Table_2-Genes
Genes (5): NLRC4, PLCG2, PSMB8, MEFV, IFIH1

Column: 13023_2025_3685_MOESM1_ESM.docx-0-ADA2
Genes (14): CARD14, IL10, IKBKG, ADAM17, AP1S3, CDC42, DNASE2, ALPK1, DNASE1, ADAR, F12, IFIH1, CEBPE, DNASE1L3

Column: 13023_2025_3685_MOESM1_ESM.docx-0-IL10RA
Genes (14): IL36RN, NLRP7, ISG15, IL10RB, MVK, LPIN2, NLRP1, IL1RN, NCSTN, LACC1, NLRP12, MEFV, NLRP3, NLRC4

Column: 13023_2025_3685_MOESM1_ESM.docx-0-NOD2
Genes (14): PSTPIP1, PSMG2, PSMB4, POMP, RIPK1, RBCK1, PLCG2, PSMB9, RNASEH2A, OTULIN, PSMB10, PSMB8, RNASEH2B, PSMA3

Column: 13023_2025_3685_MOESM1_ESM.docx-0-RNASEH2C
Genes (13): TRAP1, UBA1, STING1, TRNT1, TNFRSF11A, SH3BP2, SLC29A3, SAMD9L, TNFRSF1A, WDR1, TREX1, SAMHD1, TNFAIP3
